Paper: PMC4450020
Gene lists read by software from the paper's tables and supplementary files (Rummagene). Names were converted to human gene symbols, whatever the organism studied; row order is not kept.

Column: BMRI2015-783592.pdf-6-Gene
Genes (8): APOE EPHB1 HTR7 NPAS3 NPY QKI SLC15A1 TRPM1
